Gene lists read by software from the paper's tables and supplementary files (Rummagene). Names were converted to human gene symbols, whatever the organism studied; row order is not kept.

Genes (572): YES1, GTF2H1, NOVA1, CDK5R1, IL1A, CSNK2A1, DMXL1, MFN1, ETF1, PSD, AKAP1, EN2, PCDHA5, OTX2, WSB1, NDRG3, SQLE, MED14, EGFR, PDE7B, RBBP7, PCDHA12, S1PR1, HSD17B11, UBE2B, LPAR1, DCP2, LIMK1, ARFGEF2, CLIP1, GPD1L, BAP1, WEE1, RBM47, EED, CAND1, DYRK1A, GRB2, EEF1E1, RNF182, MAT2B, HORMAD2, STBD1, DLG2, FAM13B, ADAMTS6, MAP3K3, HIVEP2, SMARCA1, NEDD4, FLRT3, PPAT, UNKL, ANGPTL2, WNT1, KLF6, TMUB1, ATP10D, SPRY4, STX16, EDEM3, LRBA, HBP1, ATP6V1B2, CLDN11, AFTPH, SOWAHA, LACTB, LDLRAD4, ABHD3, PTGER4, CNIH1, TLK2, CALM2, ABCA1, LRIG1, FRK, NRP2, TRAK2, NRK, CLTC, CBX7, CSF1, INHBB, ARCN1, ACSL1, TMED7, SEC61A2, DMXL2, KBTBD8, TAF5, ZFP36L1, CREB1, MBNL1, NPTXR, NR6A1, HDIP1, KLF12, NEUROD6, SS18L1, IRF1, PSMA1, TCF12, MECP2, VASN, LIN28A, RAB30, ATXN1, WDR47, PDHX, DIS3L2, AP1AR, ESR1, SBF2, IRS1, TOX, FOXF2, ZDHHC17, ARHGAP21, SGMS1, STARD13, ADO, PCDHA1, ITPR1, NRP1, ANKRD13C, ACVR2A, ARFGEF1, PRDM2, LPP, PPP1R12B, EFNB3, NR2F6, ADORA2B, RNF139, CDH5, SPART, GSE1, ITGA9, ITGA11, PTPN18, RAVER2, XPO4, CD69, LEMD3, SLC39A11, AMPD3, RHOBTB3, PLCB1, GADD45A, LCOR, GAP43, PCDHA2, ZNF800, NPEPPS, ELK3, PDS5B, PWWP3B, TSC22D1, RABGEF1, HOXA3, PPIF, GPBP1, ARPP19, AGO1, IRS2, ATP2B2, NAA15, PAM, PJA2, FAM234A, PCDHAC2, DAZAP2, ST18, FBXO33, CDS1, GPATCH8, CCDC126, NR3C2, CCNG1, IGF2R, ZZZ3, PTPN9, TRIM2, EVC2, KLF15, ATG5, SEMA4D, MARCKS, RELN, DRAM2, ZEB2, HYCC1, SZRD1, PIK3R3, PLCL2, OSBPL8, RSPO2, GLS, SDC2, DTNA, DNAJC27, RCAN2, BMPR2, NEK6, MIER3, B4GALT5, FBXO28, LRRC32, NMT2, CUL3, UBE2N, RO60, GAPVD1, BHLHE40, IRF4, ACVR1, GFPT2, MEOX2, GID4, EREG, FOXP1, CSMD1, ESRRG, LCLAT1, NCOA7, ATG14, ANKRD13A, ITGA5, ATP6AP2, ACSL4, SOX4, TRIM3, OTUD4, NRBF2, PKNOX2, SGPL1, UBE2D1, EYA4, FBN2, RGS1, SERP1, BRSK1, ZNF282, NGFR, CLASP1, E2F7, ALPK3, SRSF1, ST8SIA4, AP3M1, VEGFA, USP48, PALS1, PHF3, ST14, CPEB4, HOXA10, TOGARAM1, FAM184A, CLCN3, DUSP5, ELAVL3, PLAG1, ZBTB18, TMEM50B, MAP2K1, GPM6A, SMOC2, ADCY1, CAMTA1, SYNJ1, TGOLN2, BCL2, FBXW7, DPYSL2, TMEM168, USP46, SOX5, SLC4A10, PRKAA1, KPNB1, ATXN10, NCBP3, PHF13, MED12L, B4GALT3, CCNT2, ULK2, AP1S1, EDRF1, FOXP2, ASXL2, CCDC88A, HECA, DCUN1D3, GJA1, TMCC1, AQP11, FUT4, TMEM9B, MAT2A, TIMP3, SUV39H1, COL19A1, CHD7, RNF145, RAB11A, ETV6, SEL1L, USP25, ZFP91, DNAJC13, PRKCE, SLC44A1, CCDC93, SMAD5, SYNE1, GPAM, YWHAB, GOLT1B, TAPT1, DVL3, ANK2, KDM2A, RAPGEF4, NHLH2, PCDHAC1, PCDHA7, CHD9, BEX3, SKIDA1, RPS6KC1, RPS6KA5, STC1, ELL2, PCNP, SNAP25, CENPO, PMEPA1, LRRN1, ARL8B, BTAF1, TM9SF3, DYNC1LI2, DOCK7, PGM2L1, GRM1, ATP1B1, B4GALT1, VCF1, AGFG1, TEAD1, OSBPL11, HLF, CNTN4, RBM7, VPS4B, MB21D2, CALCRL, ELOVL6, OSBPL3, SATB2, PCDHA4, PURB, BTBD3, DKK2, NR5A2, SOCS6, PCDHA8, PRKD3, KITLG, PKIA, PCDHA3, ANK1, NPTN, CNTNAP3, ING5, NOG, CCNJ, SESTD1, SPOPL, GOLM1, SLC16A6, PLK2, CDH11, RARA, POGLUT1, RYBP, CABP7, C2CD5, CD28, DOCK3, PCDHA13, PTP4A1, RELCH, DCX, RAB11FIP1, NR3C1, ETS1, FARP1, RMND5A, SLC39A9, ARRDC3, G3BP2, ARID3B, HIC2, TENT5B, ZNF423, SERINC3, SPRED1, ITGA3, RAB34, TARDBP, HOXC8, PCDH9, MGRN1, SLC24A3, SEMA6A, ABCB7, LIN28B, CRACDL, KANK1, PPP1CC, AMOT, PDGFRA, ST6GALNAC3, TMED5, EYA1, PPP4R3A, SFRP1, RFXANK, AKIRIN1, RUNX1, ARMC8, MIGA1, STK39, KLF13, PPP1R12A, TBPL1, RTKN2, MPHOSPH9, CIPC, CAMSAP2, LHFPL2, MAP1B, APPBP2, GALNT7, RAB22A, SSX2IP, AKAP6, ATG16L1, ITGB8, CTTNBP2NL, CFL2, HAPLN1, CALU, SULF1, PDIA3, EVA1C, ARHGAP12, CDC42BPA, MDFIC, DDX5, WNT10B, KPNA1, GDA, LONRF1, CLCN5, HOXA5, CDK19, MNT, SLITRK1, CYP1B1, UBE2Q1, ERRFI1, JMJD1C, FSTL5, SIRAL2, CCNK, SUCO, SIRT1, UBE2F, MMD, ITSN2, PPP1R15B, CPSF6, PDE3B, ZNF385A, RNF38, CGN, BAK1, HOXA13, SRSF11, DLL4, MTOR, EPHA7, NXT2, SLC38A2, DYNLL2, LMO3, EIF4A2, RNF34, MCL1, NR4A3, CREBRF, ATP2B1, BMI1, INO80, FRAS1, CAPZA1, CORO1C, RAB5A, LBR, NIPA1, SLC2A1, PBX3, TAB3, SGIP1, CDH2, TGFA, SEC24D, MTF1, ADAMTS18, PI4K2B, CUL5, KAT2B, EN1, PLAA, MBOAT2, MOSPD1, CHST1, DICER1, ZIC3, JPH3, STAG1, ARAP2, KMT5A, RNGTT, USP33, TGIF2, POM121, SYBU, MTURN, OTULIN, SENP1, NFAT5, CCN1, DENND6A, MAFB, RALBP1, MITF, CDYL, RAP2C, RAB10, C6orf62, YWHAG, INPPL1, BTBD7, DERL1, ZNF217, NEUROD1, NFE2L2, HNRNPF, PAN3, C1orf52, SSR1, SNX27, KDM3A, MAP2K4, PHAF1, ST8SIA3
Column: pone.0072264.s002.xls-NP_HE-Unnamed_1
Caption: tissues (NP vs. HE; HE vs. HT; AE vs. AT; and HE vs. AE) (**Material S2**)  Putative miRNA Targets. A list of mRNA targets predicted by 6 of 11 target prediction algorithms. Human homologs of the porcine miRNAs which were found to differ by microarray are listed along side of their validated and predicted targets, NCBI RefSeqs, and a description of the gene. N/A indicates that the miRNA was not found in the miRecords database, whereas ‘0 validated interactions’ or ‘0 predicted interactions’ indicates that the miRNA was included in the database, but did not have any targets predicted by 6 of 11 algorithms. Targets for miR-331-5p, 339-3p, and 935 were predicted using only 4 of 11 programs. AE: arresting endometrium, AT: arresting trophoblast, HE: healthy endometrium, HT: healthy trophoblast, NP: non-pregnant endometrium.(XLS)  Click here for additional data file

Genes (344): RAB22A, USP10, FRMPD1, TRAPPC8, PLPPR4, ADAM19, LUC7L3, SLC41A2, MRPL9, GLCCI1, UBE2I, UBE2V2, LONRF1, GSE1, SSX2IP, JAG1, MAT2A, LMO3, PLAGL2, COL9A1, CADPS, RAB15, PFN2, NR4A2, R3HDM1, SNAI1, DDAH1, PCDHA8, ASPN, SKI, EZR, RMND5A, YBX3, COL4A1, SLC4A4, PPP3R1, GIGYF2, COL2A1, SMARCC1, PCDHA5, BTG1, TCF12, DSTYK, PLAG1, FOXO1, TTLL7, GALNT2, NADK, RRAD, PCSK6, JOSD1, FAP, TMEM50B, SMPD3, KLF9, CHSY1, PCDHA13, ARID4B, LEMD3, DCP2, ATP2B2, NREP, PLCB4, REEP3, GLCE, COL19A1, NRXN3, DOLPP1, COL5A2, MEX3B, CCNK, ZCCHC2, CAPZA1, HLX, STAT3, DENND6A, RAP2C, NT5E, PDIK1L, PDZD2, INSIG1, OXR1, ITGB1, CPNE8, PMP22, PAK3, CDC37L1, KMT5C, PPP1R13B, XKR6, EIF5A2, RP2, EGR1, CYRIA, HMGN3, SNX4, DNMT3B, YTHDF3, LIN28B, MATN2, TNRC6A, IP6K3, ZFP36L1, MKRN3, B3GNT5, TRIB2, IREB2, SOX5, SNX24, EAF1, GLDC, ITPRID2, MBNL3, MBNL1, ADCY1, PCDHA2, SNX1, ADNP, CLOCK, ANKRD13C, ACTC1, VAT1, SMCO4, STX2, CTDSP1, RAD23B, COL1A2, BRWD3, FOXG1, NEDD4, DPYSL2, ARPP19, NKRF, MAN1A2, PRDM1, PPP1R3A, NAALADL2, PRKAB2, ACTR1A, GNAI2, CHD7, FOXJ2, SGCB, SYNGR3, TENT2, DIO2, SLC7A10, MMD, SLC1A2, ST8SIA4, PPM1D, NAV1, LARGE1, RAP1GDS1, COL7A1, PCDHAC2, ABRAXAS2, ATP2B1, BMF, SLC38A7, PTP4A1, RASGRP1, COL6A3, HAS3, SLC38A2, GPR37, YAP1, GTF2H1, SGK1, CCNT2, MORF4L1, PLEKHA5, RAPGEF4, CCDC117, MFAP3, ARID4A, BAHD1, YWHAZ, RFX6, TMEFF1, FBN1, SCYL3, RARB, UNC5C, ELF2, SS18L1, PHLDB2, CLCN3, KCNK10, SLC22A23, C9orf72, SSH2, RHOB, TMEM183A, SMAD7, ATG5, ARRDC3, ZMYM2, OTUD4, MTMR6, ZRANB2, DDIT4, PEX19, TGFBI, SLC6A6, PI4K2A, KIF16B, ATP2A2, IRS1, HOXA1, SESTD1, NAA25, PDCD4, COL4A4, ENOX2, EML4, PAN3, DCUN1D3, ISL1, BTBD10, PAM, PCDHA4, MLF1, TMEM47, KCNJ14, NASP, ZNF644, LMBR1L, MAML1, UBE2J1, SCARA5, IDH2, SOX9, NECAP1, TFEB, SPRY1, SLC16A14, PLEKHA1, PCGF5, NAV3, RAB38, DNMT3A, HMGCR, COL11A1, NDST1, SEMA4G, PCDH10, COL3A1, CCDC43, MIER3, HBP1, STK39, XPR1, CAMK2G, CDK5R1, COL4A2, ZNF280B, RCN2, FOXN2, SNX16, DLL4, ANKRA2, AP2A1, SOCS6, DESI2, BACE1, ERG, USP37, AHR, HECTD2, SACS, GALNT3, GRM5, ZFPM2, ARHGAP21, KCTD5, TMEM169, TDG, ANKRD17, PCDHA10, BECN1, PER2, PTEN, SLC4A7, CHKB, YPEL5, BCL11A, PNN, ARHGEF7, UBE2F, TLL2, RLF, PPIC, NFAT5, UBFD1, PHTF2, BNIP3L, EDEM3, CCDC97, RNF19A, SATB1, KBTBD6, COL4A3, PCDHAC1, CCNYL1, PCDHA6, SH3RF1, FBXL17, NTF3, IFI30, ACAP2, MAL2, NFIB, ELL2, DGKH, PCDHA3, CACNB2, STC1, TIMP3, LIN28A, DNAJB12, GID4, LRP6, PELI1, TMEM245, WDR7, SEC23A, SOX12, TFAP2C, PSMD7, CHST1, PKP4, PAN2, FAM43A, TUBB2A, ARL6IP6, ZNRF1, DCX, ERLIN1, SPTAN1, BCL11B, STK35, IRF4, IL1A
Column: pone.0072264.s002.xls-HE_NP-Unnamed_1

Genes (611): DHX35, ARFGEF1, PRDM13, ERP44, TESK2, GOLGA3, SKIDA1, CALHM5, CCDC77, FNDC3B, USP33, ENOX2, TGOLN2, BRMS1L, PLD5, SLC44A1, MOAP1, MAP3K2, LYVE1, INSIG1, RFXANK, SRPRA, SOWAHA, NXT2, UBL3, ETF1, SPOPL, GTPBP8, SLITRK1, MITF, PPIF, MGRN1, KLHL18, MFSD1, RUNX1, PDZD2, RAPGEF4, ST14, B4GALT5, G3BP2, PFKP, MIGA1, CLDN11, SESTD1, MAP4, USP25, TM4SF20, ARHGAP12, PLAA, SLC2A1, PGM2L1, RAI2, SQLE, CHEK1, ADAMTS18, REEP1, OTULIN, TGFA, TMEM50B, BMI1, ST7L, NOMO3, NOG, ARHGAP21, HOXA10, SRSF11, INHBB, PTCH1, SLX4, CFL2, TIPRL, ITGA11, SGPL1, PABPC5, WNT1, TM9SF3, ITGA2, EPS8, RNF145, CDH5, RNF38, SMOC2, RAB11FIP1, DCX, NOX4, LYRM7, COL12A1, HOXC8, DICER1, ARRDC3, ACVR1, PPFIA1, LGR4, CALCRL, GFPT2, BMPR2, FBXO28, KIF5B, ZNF605, HBP1, CRACDL, ARX, CDK19, MB21D2, PDS5B, SULF1, MYO1B, DLL4, MIS12, RELN, TRMT13, REDIC1, TRIM2, ZNF480, AQP11, CNIH1, CTSC, PHYHIPL, YWHAZ, PSD, UBE2N, KITLG, LIMK1, RAB5A, ZZZ3, PJA2, DDX21, FSTL5, MDFIC, IFIT5, ITPRID2, ST6GALNAC3, PPAT, NEUROD6, ITPR1, JPH3, TEF, HORMAD2, RAP2C, CIMAP3, USP48, METAP2, GRAMD2B, SNX31, BCOR, LHFPL5, GNPDA2, DNAJB9, CD226, TMEM43, BTG1, MAP2K4, CNTN4, CAND1, SLCO1A2, CREB5, EYA4, UBE2D1, ATP6V0A4, MPHOSPH9, CLMP, LARP6, DMC1, NEFM, NR5A2, SHISA3, ZNF664, LIN54, DNAJC27, GRIA3, LACTB, CAMTA1, MORC3, CGN, SUCO, YWHAB, PTP4A1, HOXA5, MTF1, GJA1, LHFPL2, ARID4B, TMEM87A, NR3C2, GRHL1, FKTN, RNGTT, NIPA1, CSF1, ARMC8, SBF2, PTPN18, AGO1, NSL1, ARID3B, SNTB2, CAPZA1, SLC24A3, CCDC93, TAFA2, PHAF1, VSIG4, ATP6V1B2, MED14, GOLT1B, CREBRF, DMXL2, WDR47, KDM3A, SOCS6, OSBPL1A, PAN3, ZBTB18, MTURN, MGAM, PTPN9, CXCL11, PSMA1, EIF3J, KANSL2, XPO4, ERRFI1, SPART, DYNLL2, USP16, AKAP12, SYT4, ARPP19, BCAT2, CBLN4, FMR1, TAPT1, VCF1, ZNF507, DOCK3, KLF4, LRIG1, ULK2, MAN2A1, MFN1, ITGAV, SPRYD4, GPAM, ALPK3, MIER3, BAP1, LCOR, PAFAH1B1, IRS1, GPR180, PDIA3, FOXF2, CCNJ, YIPF4, HAPLN1, PTGER4, ACSL1, VPS4B, BTAF1, NEUROD1, LCLAT1, SMAD2, DOCK9, PPP1R12A, AQP4, BTBD7, AP1AR, WSB1, PLEKHA1, CD69, NAA15, ZDHHC17, CDK5R1, CUL5, EYA1, NUDT12, ADAMTSL3, RAD21, AKIRIN1, ESRRG, ADCY7, G2E3, ITGA9, SLC25A24, TRHDE, ZNF260, RNASEL, MED12L, TBC1D8B, NRP2, RALBP1, UGP2, WNT10B, CSMD1, GADD45A, NPEPPS, SLC1A3, ING5, THAP9, ZNF562, CLTC, ATXN1, CCDC88A, CDKN1C, USH2A, SLC2A13, NSF, SLC12A5, TGIF2, ZNF91, POM121, GRB2, FAM47C, EDRF1, KLF12, C1RL, CCSAP, FUT9, STAG1, VEGFA, MPZL1, MAFB, SMAD7, CALU, NEDD4, PHF3, RAVER2, DPYSL2, CREB1, KLF13, KBTBD8, KLRG1, SZRD1, SRGN, GOLM1, CBR4, PCDH11Y, HERPUD2, KBTBD3, TSC1, ST18, DCBLD2, ACSL4, FAM204A, POGLUT1, FGF12, MTOR, COG6, ABCB7, CCDC126, DMAC1, RELCH, S1PR1, PWWP3B, FAM13B, SSR1, FUT4, ARL8B, TRIM3, SLC4A5, ZNF217, ASAP2, USP46, GPM6A, ATG16L1, TENT5B, JMJD1C, BPNT1, LDLRAD4, RNF103, MBNL1, BCL11A, NEFH, ABHD3, CLCN5, SNN, E2F7, MRPL50, CHD7, YES1, CCDC73, RRM2, ST8SIA3, ZNF385A, TRIM45, FAM234A, SUV39H1, ABCD2, DPP10, KIAA0408, SEMA4D, SERPINB13, SLC39A9, CTPS1, TYW5, SH3BP5L, CCL21, FHIT, NFAT5, C1orf52, FAM177A1, INO80, TMUB1, REV3L, ZEB2, ASB4, SDC2, HOXA3, TAB3, SESN3, ITGA5, NPTN, KPNA3, RAB30, ICA1L, DIAPH2, ECM2, HCN1, DDX5, RBFOX1, PCBD2, CNEP1R1, ZNF655, EPHA4, SRSF1, MAX, DRAM2, HIVEP2, MMD, SS18L1, NLK, DENND6A, CNOT4, RYBP, EREG, TULP4, TMEM106C, CRBN, ZNF235, CABP7, ATP6AP2, ESR1, TSC22D1, NRP1, SGPP1, CPEB3, SGMS1, NOL3, SMAD5, HTRA2, SYNJ1, DKK2, AGFG1, DCP2, CSNK2A1, BAK1, RMND5A, RGS1, TDG, AMOT, MCPH1, QSER1, MAT2B, ARHGAP44, ASXL2, ARFIP1, NAALADL2, BRSK1, TMEM168, RNF4, CHST1, ATXN10, BTBD3, SOX18, TTC38, ARHGAP19, DMXL1, BAZ2B, OSBPL11, MOSPD1, DCAF8, INPPL1, LIMD1, MNT, ITSN2, RCAN2, SLC9A6, ADCY1, NCOA7, WEE1, RBM7, PPP1CC, TMEM117, AKAP1, EDEM3, B4GALT3, RAB23, SOX4, SNRK, GPATCH8, AIMP1, ABCB10, ATG14, SLC60A1, CPSF6, TRIM6, ZMYM5, GAP43, CDV3, GNPTAB, PMEPA1, BCCIP, SRSF7, RBM47, SIRAL2, GDA, DIS3L2, NR3C1, PPP1R15B, MECP2, TACC2, NR2F6, DUS2, CDS1, MARCKS, TLK2, IPO8, TRAK2, ELK3, ANAPC16, SNAP25, ATP10D, CLIP1, DUSP10, NUP62, NAP1L1, ABCA1, KDM2A, CCNG1, HSD17B11, ZCRB1, CPED1, PARP8, AMPD3, VASN, CIPC, TRAT1, TMCC1, FBXW7, SEMA6A, UBE2Q1, RAB34, STARD13, PTPRJ, LCMT2, CAMSAP2, ALCAM, NSMF, DLG2, UTP14C, RSBN1, MCL1, COL19A1, GYPA, IRF1, GNL3L, CHD9, ANK1, EGFR, KAT6B, SYBU, OTUD4, MYCBP2, CENPO, DLGAP2, PRKD3, TRIB1, PRKAA1, SLC4A10, TOGARAM1, TMED7, ARID1B, GALNT7, OTX2, SNX27, CBX7, TMEM9B, ATRX, WRNIP1, SFRP1, TTYH3, NRBF2, STX16, FOXP2, SLC39A11, FRK, MEOX2, NHLH2, IRF4, PPP4R3A, GTF2H1, NEK6, NFE2L2, NRK, PLCB1, FLRT3, CALM2, PDE3B, TEAD1, NCBP3, ELL2
Column: pone.0072264.s002.xls-NP_AE-Unnamed_1

Genes (361): ADAM19, CAPZA1, AHR, GLCCI1, IRF4, MED12L, DESI2, CCNT2, YBX3, NREP, RAP2C, GNAI2, NADK, DPYSL2, BCL11B, GAB1, MRPL9, MTMR6, PCDHA4, CHST1, PEX19, SGK1, MAN1A2, XKR6, PAN3, VAT1, CCNK, SOCS6, CAMK2G, RAPGEF4, PCDHA10, BAHD1, ACAP2, DIO2, R3HDM1, RAB22A, KLF9, ZNF362, MAT2A, TTLL7, SSH2, ST8SIA4, LMO3, ITGB1, ZNF644, NAA40, MATN2, SLC38A7, ADAMTS9, ARPP19, ZNF280B, SH3RF1, TENT2, CHD7, PTP4A1, PMP22, PCDHA1, ARRDC3, FOXO1, ANKRD17, CADPS, SLC38A2, STX2, UNC5C, PRKAB2, COL2A1, PER2, SACS, COL5A2, SMPD3, PPP3R1, CCDC43, AGPAT4, OXR1, PHTF2, ZFPM2, TET1, RLF, INSIG1, AP2A1, PAN2, COL3A1, KCNJ14, SNX16, PPP1R13B, ELF2, UBE2F, ZFP36L1, TMEM169, YTHDF3, HDAC4, HBP1, COL15A1, SNAI1, RMND5A, EDEM3, COL4A1, MBNL3, FRMPD1, SMARCC1, MYCN, DCX, TMEFF1, CCDC117, XPR1, CLCN3, PCGF5, BACE1, ELL2, YPEL5, SNX4, NAALADL2, MORF4L1, LAMC1, SGCB, PCDHA13, PCDHA3, PCSK6, SS18L1, PPIC, COL6A3, MIER3, PHLDB2, SNX24, CLOCK, UBE2J1, PLEKHA5, ABRAXAS2, GRM5, ITPRID2, ERG, COL1A2, HMGN3, DLL4, HLX, STK39, SNX1, COL7A1, PCDHA7, DDIT4, STAT3, TNRC6A, DSTYK, ACTC1, COL11A1, TFAP2C, BTG1, COL1A1, SLC41A2, PCDHA5, NASP, SKI, PCDHA6, ZNF282, ARL6IP6, PPM1D, PCDHA8, CHSY1, SLC6A6, PCDHAC1, PTEN, PNN, GALNT2, PKP4, HECTD2, ATP2B1, DNMT3A, LRP6, PPP1R3A, IDH2, TCF12, GID4, RFX6, MFAP3, SESTD1, SYNGR3, BNIP3L, DOLPP1, TIMP3, GIGYF2, ARID4B, KCNK10, IFI30, SOX9, NFIB, LIN28A, BECN1, WDR7, PCDHAC2, UBE2V2, KIF16B, ADNP, ACTR1A, FBN1, PDZD2, SEC23A, BLMH, BCL11A, CDK5R1, ANKRA2, UBE2I, DGKH, ZDHHC5, GTF2H1, NAV1, ZCCHC2, OTUD4, OSBP, BTBD10, FAP, TLL2, NR4A2, RASGRP1, ARHGEF7, COL9A1, SOX5, FOXJ2, IL1A, RAB38, GALNT3, DCP2, FAM241A, NEDD4, PAM, FOXN2, ARHGAP21, PCDHA12, RAB15, DDAH1, COL5A3, AMER1, ERLIN1, RP2, TRAPPC8, FBXL17, EGR1, CDC37L1, REEP3, TMEM183A, NAV3, IRS1, SLC16A14, ZRANB2, BMF, PDIK1L, DCUN1D3, SLC7A10, ATP2A2, FOXG1, MBNL1, NTF3, NRXN3, PRDM1, MKRN3, TIMCC, SPTAN1, NECAP1, PSMD7, ISL1, MLF1, BRWD3, ENOX2, SOX12, AKAP13, HMGCS1, ATG5, HOXA1, MAL2, EZR, EML4, DENND6A, KMT5B, SCYL3, NFAT5, MMD, RRAD, HIF3A, ZMYM2, RAP1GDS1, CLDN1, SLC1A2, PCDHA2, LARGE1, STC1, HAS3, KBTBD6, YAP1, COL4A2, B3GNT5, GLCE, SPRY1, PFN2, GSE1, ANKRD13C, NT5E, KCTD5, EAF1, PLEKHA1, LIN28B, RNF19A, TRIB2, LMBR1L, CAV2, DNMT3B, NAA25, TDG, CYRIA, ATP2B2, SLC4A7, PCDH10, KMT5C, C9orf72, LEMD3, EIF5A2, MEX3B, TGFBI, CCNYL1, HMGCR, IP6K3, GLDC, SCARA5, JOSD1, N4BP2L1, PDCD4, STK35, CPNE8, PELI1, TUBB2A, PLAG1, JAG1, SMCO4, LPL, FAM43A, PLAGL2, ARID4A, TFEB, COL4A3, SSX2IP, TMEM47, NKRF, COL4A4, ASPN, SMAD7, SATB1, CTDSP1, RHOB, PLPPR4, RARB, ZNRF1, USP37, DBT, IREB2, GPR37, PLCB4, NFIA, SLC22A23, RCN2, COL19A1, MAML1, CACNB2, RAD23B
Column: pone.0072264.s002.xls-AE_NP-Unnamed_1

Genes (603): OSBP, GLUD1, TNRC6A, TMEM255A, ASF1A, ADRB2, PCDHA7, PCDHA5, SS18L1, TBX5, LCOR, SNX27, MATN2, PPP1R15B, SNAP25, PDIK1L, NASP, ZNF385A, MCFD2, PBX3, TNKS2, YWHAZ, DIO2, GOLM1, LIN28B, PPARGC1A, PCDHA3, NFIB, YWHAG, TMEM263, ADNP, TAB3, GDF6, TRIM63, PCDHA8, ADGRL2, GRB2, FCHSD1, LRP1B, NTF3, BRSK1, TMEM183A, SOCS4, RSPO3, CYP19A1, WSB1, NCBP3, IFI30, CDC25A, CCNT2, LEMD3, EBF2, IL6R, CHSY1, PPP4R3A, AKAP13, RAD23B, CREB1, CEMIP2, UBE2Q1, ZMYM2, PCDHA10, DMTF1, KCTD5, HAPLN1, DIS3L2, KPNA1, PMP22, NEDD4, COL15A1, HMGN3, LPL, RAP1GDS1, TLK1, ARRDC3, PTH, RCAN2, RASGEF1B, NR3C1, OTX2, SLC35D2, ELAVL2, NUFIP2, SON, STX12, ZZZ3, MYC, HMGCS1, LRIG2, AGPAT4, TLR4, CGN, CRACDL, GOLT1B, MASP1, TMEM168, FBXW7, MAB21L2, SPSB4, ZIC1, RBM6, WWP1, RLF, SESTD1, TAF5, SPRY2, SMARCAD1, CIPC, RUNX1T1, NACC2, PPAT, RASGRP1, GPR37, TOP1, BORA, SLC6A14, NIN, PDZD2, SRSF1, LRIG3, MAP2K1, COL1A2, RNF111, HIF3A, ANKRD13C, RECK, NKRF, RTF1, PRPF38B, CCNG1, NUAK2, CLP1, TRIB2, MAX, CD164, CAPZA2, PIP4P2, POM121, NPR3, MARCKS, CHD7, LUZP1, HMGCR, RYBP, FOXJ2, SLC2A1, SMPD3, RUNX1, PDS5B, COL4A4, PTPN18, TUSC2, PLAG1, ELL2, BLCAP, RRAS2, ACVR1C, SIRAL2, HTR4, NREP, PCDHA13, DKK2, POU4F2, BACH2, KIF1B, SLC4A4, BACE1, BCL11B, PPIC, AP2A1, MAP4K3, COIL, BMF, CAMK2G, FLRT3, STAG1, ZBTB18, IRF4, TESK2, DDX19A, CASR, LGR4, MORF4L1, CDH5, AQP11, COL2A1, WBP11, TCAIM, PPP1R12A, ANO3, ANKFY1, CBX7, EYA1, PCDHA1, ABHD13, KCNJ2, GLCE, SLC35G1, SLC39A9, SLC4A10, ALPK3, CSNK2A1, CAB39, SLC25A27, GHR, NCOA6, YWHAQ, OTULIN, PAN3, DHX15, UBE2N, KDSR, COL12A1, RAB11FIP2, NCOA7, PCSK6, GID4, NRK, SNX16, NXT2, ANK1, HOXA3, TIMCC, ZCCHC3, STAT5B, ASPN, EGFR, SLC36A1, FERMT2, HOXD1, JMJD1C, TGOLN2, ELF2, TEAD1, TAPT1, EZH1, FAM81A, LIMK1, CYP26B1, CDCA4, CPSF6, SLC20A1, TLK2, MED14, CD28, TMUB1, SPRED1, ADAMTS5, NAV1, VSIG4, LAMP1, SETD3, SMAD7, ARID4B, COL7A1, PLCXD3, KMT5B, GALNT1, PCDHAC2, TGIF2, BAK1, SUCO, PAPPA, TMEM169, NRXN1, CDC34, YAP1, SGPL1, PTGER4, RAB11FIP4, NAP1L5, HIGD1A, ZFYVE26, AXIN2, B3GALT2, RAP2C, DCLK1, HOXA10, HBP1, DRAM2, GFPT2, RAI14, GTF2H1, EDA, KCNK3, ACVR2A, GGA3, NFE2L2, KBTBD8, UBE4B, SMC1A, SLF2, SPOPL, COL4A1, PELI1, DCX, PPP1CC, PTPN9, NR5A2, SUV39H1, JAG1, LAMC1, RP2, MECP2, BACH1, MRPL9, ING5, NAV3, SNX4, SZRD1, CAPZA1, DNAJC27, MIER3, CDK17, HAND1, CLDN1, PTP4A1, SLITRK1, SLC38A2, ARHGEF7, UBR3, TFAP2C, RBFOX1, RNF19A, SDC2, CCNE1, IGF2BP1, ZDHHC17, HDAC4, COL19A1, PLAU, DLG2, INSIG1, HMGA2, SEMA6D, NAA15, TGFBI, DIAPH2, KDM6A, N4BP1, ABCC5, LBR, PPP4R4, DMBX1, HORMAD2, DNMT3B, CPEB4, PAFAH1B1, DMD, GPAM, GALNT7, COL24A1, CUL3, PRDM10, UBE2D1, UHRF2, GCNT4, CPD, EYA4, PAN2, USP15, N4BP2L1, PPP1R13B, GAN, ZMYND11, WBP2, PCDHA12, AKIRIN1, ZEB1, SNRK, SOX5, KDM3A, ABHD3, NF2, BZW2, OXR1, LATS2, CAMTA1, PITPNA, MMD, SATB2, PDPR, CDC40, TMED7, MTURN, PLEKHA1, BIN3, SFRP1, COL9A1, SESN1, ST6GALNAC3, RNF138, PRKAB2, COL11A1, KMT5A, BRWD3, TFAP2D, USP38, COL1A1, PPIF, PCDHAC1, CACUL1, SEMA4D, LACTB, PSMA1, SOCS6, ATG14, NFIA, CCNJ, ARMC8, ATXN10, PAPOLG, SEMA6A, DLL4, WEE1, WAPL, TIMP3, MFN1, CCK, MSL2, MBNL1, CCNYL1, EDEM3, COL4A2, EDRF1, MAP2K4, GJA1, SLC16A14, TGIF1, KLF11, USP25, PPM1D, B4GALT1, VPS4B, ZNF583, TFEB, KIF23, SLC39A11, SPRY1, NEBL, CAV2, ID4, NRAS, OSBPL8, SGK1, MED12L, DRD1, ITGA2, CDIN1, IREB2, FBN1, ZNF282, GLUD2, RGS1, PCDH9, SATB1, FUT4, NEUROD6, PTEN, PCDHA4, STAT3, ARHGAP20, AP1AR, GAS7, CLDN12, B4GALT3, KITLG, SGMS1, OTUD4, ZNF362, IRS1, AKAP11, KMT5C, SIPA1L2, NRP2, CPEB2, STRADB, C1orf52, PISD, PPP2R5E, SLC12A2, ARID3B, MTSS1, AHR, TUBB2A, TRAPPC8, EML4, SYS1, ZDHHC5, LRRC4, AMER1, ADAMTS9, RAP2A, CREBRF, ADRB3, RNF38, FOXP2, RAB10, BLMH, TSHZ3, RSBN1, TGFBR1, NR2F6, MYCN, DLL1, CASP3, BMI1, DCP2, AMBRA1, RMND5A, BCL11A, SLC25A24, GAB1, PCDHA6, RPUSD3, BAZ2B, TRIM71, ITPR1, USP46, ABCA1, NXPH1, PTCH1, ST14, NAA40, CDS1, COL5A2, MLF1, RNGTT, STARD13, COL6A3, STX16, IGF2BP3, XKR6, MFAP3, KLF13, KIF21A, ZFP36L1, CXCL12, DUSP16, DBT, BTRC, NPEPPS, AHCYL2, YWHAB, SMARCC1, BDNF, KBTBD6, COL5A3, RELN, PCDHA2, ATP10D, AGO4, SOWAHA, IDH1, DYNC1I1, DHX57, COL3A1, TET1, COL4A3, SKI, TMCC1, NEK6, GPATCH8, RET, ISL1, GGNBP2, SYPL1, BAP1, SNX24, SYNJ1, STK40, ARFGAP2, TTYH3, ZCCHC2, DENND6A, MCL1, ARFGEF1, SSH2, ITPRID2, PPP1R3A, LIMD2, RBM7, POGLUT1, HAS3, SPTAN1, C1orf21, DOLPP1, TMEM33, DGKH, ITGA9, HIC2, SMIM3, RFXANK, FGF2, TDG, FAM241A, BAHD1, KCNN4, RSPO2, TTC38, GLCCI1, DNMT3A, SCD
Column: pone.0072264.s002.xls-HE_HT-Unnamed_1

Paper: PMC3838410 (part 1 of 2)
